Gene lists read by software from the paper's tables and supplementary files (Rummagene). Names were converted to human gene symbols, whatever the organism studied; row order is not kept.

Genes (124): SLC25A44, FKBP8, BLOC1S4, LRIG1, FKBP11, HSF4, TIGAR, CDC25B, FBXL8, MYNN, IL7R, IFFO2, PAIP2, PITPNM2, PRDM2, TIGIT, GPR19, ELOA, RETREG3, THBS1, RARG, PPP1R3F, COL5A3, SLC7A5, OSGEP, SACK1D, GCHFR, CDK2AP2, PPP1R16B, STAT6, TNFRSF9, MIF4GD, CSF2RB, TNF, TIMM50, CASP10, FKBP2, CTLA4, MAF, ZKSCAN5, COX5B, SH2D2A, MZF1, GAB3, HS3ST3B1, TXNDC11, JAML, ATG16L2, ATM, PTTG1, AVIL, SERPINB1, TUBG2, IKZF4, ST8SIA4, SUOX, CTC1, RIPOR2, NOL3, TNIP2, APBB3, ANKRD13D, RAB33A, NEMP1, RAB34, CAMK2D, MRFAP1, TBC1D17, INPP4A, CCDC69, ZNF623, DRC2, FOXP3, DUSP4, IL2RB, FAS, SOS1, WNT10B, PLPP5, LMNB1, CCL20, NMRK1, DENND4B, ICOS, AIM2, SURF4, CUBN, MAP3K4, TRADD, SBNO2, RORC, TMBIM1, IL2RA, GANAB, SLC35E1, IL4I1, PARK7, RHOH, B3GNT9, ERN1, SLC12A6, IKZF2, VOPP1, RASSF2, VEGFB, MATCAP1, CORO2A, CD40LG, ALPK1, ACSL6, PNP, SEC14L1, MGAT4A, DNAJC18, SATB1, TESPA1, RPS6KA3, MANBA, PRDM1, CDKN2C, PLEKHG3, LPIN2, NAA80, NOSIP
Column: Data_Sheet_2.xlsx-A_Th17_Treg_DE-Unnamed_0
Caption: associated to SE-ARRs mapped within a distance of 100 kbp (Figure 2A and Table **S2A**)  Click here for additional data file

Genes (125): RAB33A, TNIP2, CSF2RB, TUBG2, TNF, LPIN2, SLC12A6, ACSL6, RASSF2, MIF4GD, APBB3, ATG16L2, MGAT4A, IFFO2, PLEKHG3, PLPP5, ZKSCAN5, MAF, SATB1, DUSP4, CAMK2D, DRC2, MAP3K4, GCHFR, ST8SIA4, IL2RA, VEGFB, NMRK1, RARG, TNFRSF9, GANAB, CCDC69, SOS1, COX5B, SBNO2, WNT10B, PRDM1, LMNB1, IL7R, SLC7A5, SH2D2A, PTTG1, TIGIT, ATM, TIGAR, RAB34, SEC14L1, ICOS, IKZF2, NEMP1, PRDM2, IL4I1, BLOC1S4, RIPOR2, FOXP3, CDC25B, PITPNM2, TBC1D17, TIMM50, SLC35E1, SACK1D, LRIG1, THBS1, AVIL, IL2RB, PPP1R16B, CUBN, ZNF623, SURF4, FBXL8, SLC25A44, TESPA1, AIM2, NOSIP, DENND4B, GAB3, CORO2A, HSF4, MRFAP1, CDK2AP2, DNAJC18, COL5A3, PARK7, ZNHIT3, PAIP2, MZF1, KBTBD4, MANBA, ERN1, CD40LG, CTC1, TMBIM1, HS3ST3B1, FKBP8, ELOA, OSGEP, MATCAP1, CDKN2C, ALPK1, JAML, NOL3, INPP4A, FKBP2, SUOX, PNP, TRADD, CASP10, CCL20, FKBP11, B3GNT9, TXNDC11, CTLA4, RPS6KA3, STAT6, IKZF4, PPP1R3F, GPR19, FAS, SERPINB1, RETREG3, VOPP1, RHOH, RORC, ANKRD13D, MYNN
Column: Data_Sheet_2.xlsx-A_Th17_Treg_DE-Unnamed_1
Caption: associated to SE-ARRs mapped within a distance of 100 kbp (Figure 2A and Table **S2A**)  Click here for additional data file

Genes (51): TEF, RORC, HIVEP2, ZNF101, POU2F2, TGIF2, ELF4, STAT5B, MAF, STAT5A, ZNF292, STAT1, NR4A2, SMARCC2, ZNF384, RARA, BMAL1, ZBED4, ZNF526, FOSL2, E2F4, ZNF623, NR4A3, CIC, PLAGL2, KDM5B, NR4A1, MEF2D, ELK3, PRDM8, ZNF267, NFKB1, SMARCE1, HSF4, THAP2, FLI1, RERE, BATF, RBPJ, FOSB, MYNN, BAZ2A, ARID1A, JUNB, PBX4, IRF3, ATF5, ZNF574, ERF, ZNF48, REL
Column: Data_Sheet_2.xlsx-B_Th17_net_nodes-gene_symbol; Data_Sheet_2.xlsx-D_Th17_net_edges-TARGET
Caption: associated to SE-ARRs mapped within a distance of 100 kbp (Figure 2A and Table **S2A**)  Click here for additional data file

Genes (81): MXI1, ZNF394, ZNF146, ZNF524, E4F1, NR4A2, KLF16, ZBTB11, ZBTB38, PRDM2, HOXB3, ZNF367, NSD2, ZBTB7B, SMARCC2, ZBED4, ZNF789, PATZ1, MYNN, THAP3, LYL1, JUNB, ZNF579, DBP, PRDM8, HINFP, ZNF581, ZNF513, MLX, PRDM1, RARG, E2F1, IRF1, USF1, ZBTB45, STAT5B, PBX4, HOXB2, ARID2, GMEB2, ZNF48, ZNF655, TGIF2, ZKSCAN5, ERF, ARID3B, ZNF707, SATB1, ZNF580, ETS1, ZSCAN25, FOXK2, ARID1A, ZNF784, CAMTA2, GFI1, SNAI3, CIC, IRF3, ZNF512B, THAP1, ZNF487, MTA2, ZBTB48, STAT6, FOXP3, PRDM10, KLF2, MNT, KLF9, MTA1, ZNF446, FOXO3, IKZF4, STAT5A, IKZF2, MZF1, GATAD2B, ZNF324, MAFG, ZNF623
Column: Data_Sheet_2.xlsx-C_Treg_net_nodes-gene_symbol; Data_Sheet_2.xlsx-E_Treg_edges-TARGET
Caption: associated to SE-ARRs mapped within a distance of 100 kbp (Figure 2A and Table **S2A**)  Click here for additional data file

Genes (35): REL, JUNB, HSF4, ATF5, ELK3, FLI1, STAT5B, ERF, FOSL2, MEF2D, ZNF384, ESR1, ELF4, NR4A1, BATF, RARA, POU2F2, RBPJ, E2F4, NFKB1, CIC, RORC, NR4A3, STAT5A, BMAL1, IRF3, STAT1, ESR2, TEF, MAF, SMARCC2, NR4A2, HIVEP2, FOSB, TGIF2
Column: Data_Sheet_2.xlsx-D_Th17_net_edges-TF
Caption: associated to SE-ARRs mapped within a distance of 100 kbp (Figure 2A and Table **S2A**)  Click here for additional data file

Genes (42): KLF2, IRF1, PRDM1, MXI1, HOXB3, NR4A2, MAFG, E4F1, KLF9, KLF16, MNT, CIC, FOXP3, FOXK2, THAP1, GFI1, MLX, ARID3B, GMEB2, E2F1, TGIF2, JUNB, STAT5B, ERF, FOXO3, ESR2, USF1, STAT5A, SNAI3, RARG, HINFP, ZNF524, DBP, ETS1, ZNF784, MZF1, HOXB2, IRF3, ESR1, STAT6, ZBTB7B, SMARCC2
Column: Data_Sheet_2.xlsx-E_Treg_edges-TF
Caption: associated to SE-ARRs mapped within a distance of 100 kbp (Figure 2A and Table **S2A**)  Click here for additional data file

Genes (248): ZNF784, ZNF581, POU2F2, E2F4, NSD2, ERF, TADA2B, CTCF, ARID2, BHLHE40, JARID2, GTF3A, ZFP69B, ZNF623, ZBTB35, PPARD, TGIF2, CREM, ZBTB1, MZF1, ZNF384, KLF9, IRF9, ZNF48, PLAGL2, THAP11, KLF13, FOXO1, XBP1, ZBTB11, DMTF1, KLF2, ARID3B, ZNF580, CREB3L4, ZFP69, RARA, SREBF1, ZNF213, NR4A3, ZBTB2, EGR1, ZBTB25, ZNF292, ATF4, NFE2L3, LYL1, ZBTB7B, THRA, E4F1, ZNF367, FOXO4, ZNF142, MNT, NFATC2, ZNF524, ZNF526, ZNF691, BATF, HSF4, ATF6B, KLF10, MYSM1, PRDM2, CENPB, MXD1, NR4A1, IRF2, ZNF768, MXD3, ZNF579, ZNF76, ENO1, PRDM10, PBX2, RFX1, NFATC1, FOXK2, CREBL2, ESR1, ELF4, MAFG, CREB3, ATF5, KLF12, ZNF324, ELF1, CEBPB, ZBTB38, TGIF1, NFATC3, ZNF267, KLF16, ZNF785, ZNF740, ZNF446, PIAS4, YY1, SETDB2, KDM2B, BAZ2A, BCL6, GMEB2, ARID4B, ZNF490, HBP1, HIVEP1, ZBTB45, ZNF775, ZSCAN16, IKZF4, ESRRA, ZBTB17, MAF, ZNF764, NR1D1, STAT2, IKZF1, THAP3, ZBTB32, ZNF80, IKZF3, PRDM1, MTA1, RERE, ZHX2, ZNF792, USF1, DBP, SNAI3, BCL11B, ZFP1, BMAL1, KLF3, RBPJ, ZBTB48, STAT1, HOXB2, ZKSCAN5, TCFL5, KLF6, ZNF689, ZNF512B, RUNX3, ELK3, JUNB, JUN, CERS2, SMARCC2, ZNF692, GZF1, MTA2, CAMTA2, USF2, KMT2A, PBRM1, ZBTB3, FOXJ2, MYC, STAT6, FOSB, HINFP, IRF3, MYNN, ZNF672, ETS1, ZNF217, DDIT3, ZBTB24, FOXN3, HMGA1, ZNF655, ZNF707, ZNF789, PRDM8, RARG, RELA, KDM5B, GABPB1, RORC, ARID1B, GATAD2B, UBTF, ZSCAN9, ZSCAN25, FOSL2, REPIN1, ZBED4, STAT5A, MEF2D, NR1H2, SATB1, MLX, GATA3, ARID1A, JUND, PBX4, NFAT5, ZKSCAN8, SMAD3, ZNF146, GFI1, PATZ1, NR4A2, ZNF487, PPARA, IRF1, FLI1, NR3C1, NFKB1, CIC, BACH2, ZNF513, ZBTB7A, ZNF574, HOXB3, ZNF484, TCF7, TEF, REL, MXI1, THAP1, ZNF688, ZBTB4, FOXO3, SMARCE1, ZNF101, ZNF30, FOXP3, MAZ, SMAD7, HIVEP2, TBX21, ZNF791, IKZF2, DNMT1, NFKB2, CREB1, RXRB, ARID5A, ZNF394, RFX3, THAP2, ZBED2, VEZF1, STAT5B, ZNF14, E2F1
Column: Data_Sheet_2.xlsx-F_CD4__Pearson_Correlation-Unnamed_0
Caption: associated to SE-ARRs mapped within a distance of 100 kbp (Figure 2A and Table **S2A**)  Click here for additional data file

Genes (46): ZNF267, ZNF48, STAT5B, FLI1, FOSB, ZNF384, KDM5B, ARID1A, ERF, NR4A3, POU2F2, MEF2D, FOSL2, RORC, ZNF623, TEF, HSF4, CIC, ZNF574, ZBED4, ELK3, PLAGL2, BMAL1, NR4A1, BAZ2A, RARA, SMARCC2, TGIF2, MAF, PBX4, NR4A2, ELF4, HIVEP2, STAT1, ZNF526, ZNF101, E2F4, RERE, IRF3, ATF5, JUNB, REL, BATF, MYNN, NFKB1, STAT5A
Column: Data_Sheet_2.xlsx-G_Th17_ESR1_net-gene_symbol
Caption: associated to SE-ARRs mapped within a distance of 100 kbp (Figure 2A and Table **S2A**)  Click here for additional data file

Genes (65): THAP1, NR4A2, ARID1A, PRDM2, CIC, IRF1, GFI1, IKZF4, E4F1, ZNF146, ERF, MNT, MZF1, ZNF367, ZNF48, LYL1, KLF2, NSD2, ZNF446, PRDM1, FOXP3, STAT5B, ZBED4, MAFG, SMARCC2, ZBTB38, PRDM10, ZBTB45, HOXB2, MXI1, SATB1, MLX, ETS1, RARG, ZNF623, HOXB3, JUNB, CAMTA2, GMEB2, GATAD2B, ZNF487, ZNF784, IRF3, ZNF707, ZNF581, KLF16, SNAI3, ARID3B, DBP, HINFP, E2F1, STAT6, IKZF2, ZNF580, PRDM8, ZNF324, ZNF524, ZNF579, PBX4, ZBTB7B, MTA1, TGIF2, STAT5A, ZNF512B, MTA2
Column: Data_Sheet_2.xlsx-H_Treg_ESR1_net-gene_symbol
Caption: associated to SE-ARRs mapped within a distance of 100 kbp (Figure 2A and Table **S2A**)  Click here for additional data file

Paper: PMC6331474
